Paper: PMC3498732
Gene lists read by software from the paper's tables and supplementary files (Rummagene). Names were converted to human gene symbols, whatever the organism studied; row order is not kept.

Column: fyr0011-0603-sd2.xls-Cluster7-Standard_gene_name_1
Genes (5): DAD1, RPN2, ALG14, OST4, RPN1

Column: fyr0011-0603-sd2.xls-Cluster7-Standard_gene_name_2
Genes (8): PPA1, DAD1, RPN1, RPN2, OST4, ATP6V1B1, PMP2, ALG14
